Paper: PMC12640031
Source: Rummagene, which extracts columns of genes from supplementary tables. Genes are given as human symbols even where the study used another organism, and not in the table's order.

Column: mmc1.pdf-1-AKT2
Genes (12): ARPC1B ASAP3 BRAF FCGR2A GAB2 MAP2K2 PIK3R2 PIKFYVE PLCG2 RAC1 SYK VAV1

Column: mmc1.pdf-1-AKT1
Genes (14): FCGR3A IFNAR1 ITGB2 NCF1 PIK3CB PIK3CG PIK3R2 PIP4K2B PPP3CA PPP3CB PRKCB RAF1 RPS6KB1 WASF2

Column: mmc1.pdf-1-DNM1L
Genes (14): ARPC1A ARPC2 ARPC3 FCGR1A FCGR3A IFNGR2 MARCKS PIK3CB PIK3R1 PLCG2 PRKCD RAF1 RPS6KB2 WASF1

Column: mmc1.pdf-1-LIMK2
Genes (13): ARF6 BID CHP1 DNM1 INPP5D MAPK3 MARCKSL1 PIK3CD PIK3CG PLPP3 PRKCB SOS2 WAS

Column: mmc1.pdf-3-PARD3
Genes (32): ABCC3 AFTPH ANO6 BST1 CAPZA2 CKLF ELOVL5 GBE1 GNAZ HIF1A IKBIP KCNE3 KIF13A LAMTOR3 MAP2K4 MXD1 MYLK P2RY12 PGRMC1 PIP4P2 PPBP PPM1B RBPJ ROCK1 RUFY1 SPARC ST6GALNAC2 ST8SIA4 TGFBR1 TMEM154 TMEM167B TRAPPC3L

Column: mmc1.pdf-3-GP1BB
Genes (33): ABLIM3 APC ATP6V1A BEND2 CD46 CD53 CFAP161 DENND10 ELF1 HECW2 ITGA2B ITPRID2 LGALSL LRG1 MAP3K5 MAPK3 MMD PACSIN2 PLAUR PLOD2 PPP4R1 PTCRA RAB1A RAB27B RB1CC1 SDCBP SNX18 STAG2 STON2 SYTL4 TMBIM4 TMEM71 ZNF148

Column: mmc1.pdf-3-DNM3
Genes (32): ANTXR2 ARHGAP18 ARHGAP6 ATF6 CCDC71L CLU CMTM5 CTSS FGD4 GOLM2 IFNAR1 LIMS1 LY6G6F MAPK14 MCTP1 MIER1 MYL12B NIBAN1 PELI1 PRUNE1 PSMB3 RBP7 RHOA RRAGD S100A8 SEPTIN5 SH3TC2 SHOC2 SPAG9 TPM4 TREML1 WTAP

Column: mmc1.pdf-3-CALD1
Genes (31): ACOX1 B9D2 CABP5 CD58 CFLAR CPQ DAB2 ESAM FBXO38 FSTL1 GP6 IFITM2 IL6R LIPH LPGAT1 MBD4 MPST NFIL3 PDGFA PKHD1L1 PLBD1 PPP1R15B PPP2CA PROS1 SERINC1 SIPA1L2 SYK TMEM33 VAMP3 VEPH1 YTHDF3

Column: mmc1.pdf-4-AQP9
Genes (30): ANP32A ARPC2 CRK CTBS CYB5R4 DCP2 ETS2 FCGR2A GLIPR2 ITM2B JPT1 KLHL2 MAP3K2 MCL1 MNDA MOSPD2 NCF2 PJA2 PPP1R3B PSEN1 RAB18 RAB8B RIT1 SP3 SRGN STK38L TLR1 TLR4 TLR8 TM6SF1

Column: mmc1.pdf-4-CACUL1
Genes (30): B4GALT5 BASP1 BAZ1A BCL2A1 BNIP2 BOD1L1 CHUK CNEP1R1 CXCR1 DHRS7 F2RL1 GMFG GRB2 IL10RB KIAA0232 LAT2 LCP1 LIN7A LRRK2 MSL1 OGFRL1 PGM2 PHF20L1 PPP4C PTEN QKI RRM2B SQOR TOR1AIP1 UBE2W

Column: mmc1.pdf-4-PLIN3
Genes (30): ABHD5 ACTR2 ATP6V1C1 BACH1 CASP4 CD55 CDC50A CEP19 FCGR3B HSD17B11 IFNGR2 IGSF6 NPTN PELI2 PRCP PTTG1IP RAB27A RAB2A RCBTB2 RNASEL SLC71A1 SMCHD1 SNAP23 SNX10 SNX13 SOD2 TDP2 UBXN2B VNN2 VPS4B

Column: mmc1.pdf-4-PPP1R12A
Genes (30): ABI1 AGO4 ALOX5AP ANXA3 ASAH1 BLTP3B CEBPD CLIC1 DGAT2 ELF2 FAR1 FPR1 GNAQ GPAT3 H3-3A HSDL2 IPMK KCNJ15 OSBPL2 PGK1 PTPRC RAB5IF RGS2 RSBN1L RTF2 STEAP4 STK17B TPM3 VAPA ZNF267

Column: mmc1.pdf-4-TPD52L2
Genes (30): ACSS3 ALOX5 ARID4A ATP6V0D1 ATP6V0E1 C5AR2 COP1 DIP2B DNAJC3 EGLN1 GALNT3 GNA13 HNRNPH2 HYCC2 IFNGR1 IRAG2 JAML KCNJ2 KIAA0040 NT5C2 PYGL RAB33B RASSF2 RNF13 STAM2 TMCC3 TSEN34 ZBTB34 ZMPSTE24 ZNF281

Column: mmc1.pdf-4-NR3C1
Genes (30): ACSL1 ATP6V1B2 CMTM2 CRLF3 CYRIA DAPP1 DOCK11 FPR2 FRAT2 GLIPR1 HMGB2 KBTBD2 KIF5B LMNB1 MARCHF7 MCMBP MPZL3 MSRB1 OSBPL8 PGD RAB31 RESF1 ROPN1L SERPINB1 SLK SPAST TGFA UBE2D1 VAV1 XRN2

Column: mmc1.pdf-7-AIF1L
Genes (43): AGRN AKAP9 ANXA11 ARHGAP29 CD24 CD59 CD9 CKB CLDN7 COMT CPVL DDR1 DMKN DSG2 DYNC2LI1 EPCAM FLNB FUS HNRNPU ITM2C JUP LAPTM4B LRRFIP1 MACC1 MAL MAL2 MRPL33 OXR1 PAX8 PCM1 PKHD1 PLXNB1 PROM1 PTPRF RASSF7 RBM39 REEP5 S100A6 SPINT2 SYNE2 SYNGR2 TSPAN6 WSB1

Column: mmc1.pdf-7-GNAS
Genes (43): ARGLU1 ATP6AP2 ATRAID B2M BCAM BCLAF1 BICC1 CD46 CLDN3 DDX17 GPBP1 GTF2I H3-3A HLA-C HMGN1 HNRNPA1 HNRNPA2B1 HNRNPDL HSBP1 IER3 IQGAP1 JAK1 KRT10 KRT19 KRT7 KTN1 LAMB1 MGAT4B NR2F2 PTTG1IP RAC1 RPL5 RPS24 RSRC2 SET SON SRI SRSF7 SUMO2 TMBIM4 TSC22D1 WFDC2 YWHAZ

Column: mmc1.pdf-7-HMGB1
Genes (43): AHNAK APP ATRX BTF3 C19orf33 CD81 CHD9 CLU DCDC2 DHRS7 EIF1 ENO1 FOS GOLGB1 GPRC5C JUN LRP10 LUC7L3 N4BP2L2 NACA NPM1 PKM PKN2 PLXNB2 PNN PRRC2C RBMX RNPS1 RPL21 RPL41 RPS23 RPS27A RPS3A RPS6 S100A10 S100A13 SCAF11 SNRPE SOX4 SPCS2 TNFRSF11B YWHAH ZRANB2

Column: mmc1.pdf-7-ANP32B
Genes (42): ARF5 BCL7C CAST EIF3A EIF3D EIF5B GCC2 H1-10 HNRNPH1 IER2 IFI27L2 IFITM2 ITGB8 KMT2E MET MYL12A MYL12B NKTR NTN4 PARP14 PHF3 PLSCR1 PRMT1 PRP4K PSMB8 RCN2 RPL10A RPL11 RPL23A RPL24 RPL35A RPL6 RPL7A RPS15A RPS4X SF1 SPINT1 TMEM123 TNFSF10 TPR TSPO VPS25

Column: mmc1.pdf-7-NFE2L2
Genes (42): ACTB ACTG1 ADAM10 ANXA2 BANF1 BPTF CALR CAPG CLIC1 COL27A1 FAT1 FZD1 HLA-A HSP90B1 LBR LSM7 LTBP3 MDK MYL6 PNISR RPL19 RPL30 RPL34 RPL35 RPL8 RPLP1 RPS12 RPS21 RPS27 RPS3 RPS9 S100A11 S100A16 SEC11A SRRM2 SSR2 STMN1 TMEM205 TMEM50A TPM4 TUBA1B TUSC3

Column: mmc1.pdf-7-HLA-E
Genes (43): ANXA5 CRIP2 DSP DYNLL1 EIF3G ERP29 FAU GSTP1 HLA-B IFITM3 ITGB1 KLF6 LEPROT MARCKSL1 MDM4 MMP7 MYH9 NFKBIA ORMDL1 PIGR PPP1R14B PSME1 RBM25 RPL10 RPL12 RPL28 RPL3 RPL32 RPL37 RPS2 RPS8 RPSA SERPING1 SSR4 TAPBP TMEM179B TMSB4X TPM1 TUBA1A UBC WASF2 XRCC5 ZBTB20
